Paper: PMC8891516
Gene lists read by software from the paper's tables and supplementary files (Rummagene). Names were converted to human gene symbols, whatever the organism studied; row order is not kept.

Column: Table6.xlsx-hyper-Nearest_Gene
Caption: Click here for additional data file
Genes (2366): SPIN4 ZFP36L1 GALNT2 CDC25C ZNF644 SLC12A2 FAM163A ZNF141 NMD3 RAB30 DENND1A RCAN1 NSMCE1 TLE1 ZNF706 FAM204A TMEM120B CA5B MYH4 FBXO15 SETMAR ARID3A CPA6 TCF7L2 AK7 CD28 KIAA0513 TMEM131 KCTD1 ZFP14 STARD3NL MID1 PSAPL1 CERT1 GLS GBX2 CDAN1 DYNC1I1 CLCN6 WDR45B NUDT5 TLR4 EPHA5 OIT3 ABCG2 HAPSTR1 DIPK1A DLG5 ZNF486 KLF13 ANGPTL2 BPTF LY75-CD302 HP1BP3 MFSD6L SLC22A1 SMARCA1 EEIG1 ZMYM4 TMEM273 PSD3 SPATA17 USP46 MBP TGFBR1 IL17RD IER3IP1 FGF20 CCDC146 SCGB1A1 PLA2G2A EIF2AK1 LANCL3 TEC UNC93B1 ANKRD6 ABCA4 MYRFL ARG1 PNPLA3 TTPAL TECRL FST AEBP2 CHST15 GKN1 MVK WDR75 NOBOX NRIP1 CCDC90B LPAR3 PRAMEF12 GLRA1 GREM1 PTP4A1 CYP26B1 CORO1C SUSD6 PVRIG APOA4 PADI1 VPS50 TIAM1 MAMDC2 ZNF823 USP14 SEMA3A VGLL4 SVIL GABARAPL2 LDAH DTNA EVI2A RTN1 SUDS3 GSPT2 VAV2 BLK KRTAP21-3 RASGRP3 PUM1 PAG1 LNPK ARSJ CHSY3 MPHOSPH6 AQP1 ARL14 LHX2 SPIN1 CMC1 RNF128 SFXN1 SDR42E1 CD55 HPGD TXNDC2 BCAR3 HOMER2 IFT25 PCDH7 GRIN3A HIPK2 MBNL2 PPP2R2B OCIAD2 UNC5C ZSWIM7 CD200 LRTM2 MAP3K8 DUSP29 ASB7 CEMIP CNGA3 CARMIL1 EGFLAM MBIP PARP14 CCDC167 GALNT7 KCNAB2 BASP1 ANO6 GOT1 CWC27 ITPKA ARL14EPL DLX6 NDUFB4 PAX5 SLC25A26 CLCN4 CLPB ACKR2 TLL1 GPR150 ABL1 CCDC69 PLEK2 SESN3 UBB COX7C LRRN1 DLK1 DHRS7 CLIP4 CATSPER2 CDC7 EPG5 NDUFAB1 CDCP1 ABHD12B C21orf58 HDAC11 HSD17B2 KCTD8 SMURF1 CCN3 CFAP20DC OTULIN ZMIZ2 ADCK1 SCML1 SMYD3 SNX25 SUB1 HSPG2 KCNJ10 SLC1A2 KLF12 ESYT3 RBMS1 JARID2 SAMD4A RFX2 SLC2A12 SERPINA4 TDRD10 GABRB3 ADCY9 WDR88 IRF6 FTMT RAPGEF5 SECISBP2 EMILIN3 AKR1D1 CTH TMEM74B FBP1 SOS1 ASB9 MGAT5 AUTS2 TOGARAM2 DNAH6 MYOM1 DPP4 SAMD12 STAC SLC39A11 GABBR2 CA10 CHERP EIF3F SLC30A10 C1QTNF3 SGPL1 ERVV-2 RAB27B FAM81B TMOD3 PTPRR LAMA3 GABARAPL1 LHX4 RYK NEK10 TAL2 THOC2 NRAP PTPN5 FAM3B CENPO AACS ST14 ACTL7A SERPINE3 PTPRB TRIP13 SAT1 CLMN MCFD2 ATP1B1 LMAN1 RDH14 GFRA2 MCC CHST11 KLHL38 ABCG8 ARSG TRPM1 LYRM1 VRK2 ATP2C1 FOXP1 ZNF107 CSGALNACT1 CNTN3 ZNF518B BAIAP2L1 PXYLP1 RAB6D RUMY4 CNTN6 SLC24A4 STRC MTMR2 APCS PRL BHLHE23 SLC1A1 PTPRO COMMD5 LRRC14B CDH4 SMIM28 NT5DC3 PTER DIMT1 LRRC66 AGMO PCSK5 GPX3 ADAMTS17 WDR1 UBR2 CCNG2 CFAP69 REL ZFAND3 EIF4E3 TMEM40 RPTOR BMPR1B CCR6 AKAP6 RCC2 PEX26 RMI2 KIF21A CES5A IL9 PPIP5K1 ITPR2 RNGTT MRPL35 ADAM19 ANKRD44 GEMIN6 TMEM200A FMN1 SLC35A1 TMEM140 QDPR OGDHL LCE1E HES1 TLE4 SYNJ2 GRAP2 CLDN9 BTNL3 CELF2 PTPRD OR13H1 BMP4 LTBP4 DNER SMN1 AMMECR1L MT3 STK38 ADGRG3 C1QTNF9 SETD7 CNTN4 AMOTL1 RASEF ABI2 LYZL4 GRHL3 MCF2L NDST1 RNF145 ZNF79 PRMT8 DDX6 CETP CIT TXNRD1 MYO1C SFRP5 REV1 EPHB1 RPA4 MTOR AKAIN1 EPM2A RBM19 TTI1 ZDHHC20 GPNMB TYMS DOCK10 CDS2 GATB PDE1A NCAM1 OR2V2 LRP2 RORA PRDM11 ATP2A2 PARP11 LRRC74A BMP2K SEMA4F FAHD1 COPS2 SYN3 MEMO1 ATIC MRTFB EED ANGPT1 HMX1 APOBEC2 TBC1D5 ADORA2A LHX6 PROX1 CHRAC1 RAB3C GARIN2 SDC3 FABP6 GPR153 COQ4 OCM RAB31 GPER1 ABLIM2 NSMAF MAST4 LAMA2 IL2 SMYD2 ARHGAP28 S100B CCDC97 ARID5B GJB6 JADE1 ZNF621 OR52K1 MTMR1 RERE INPP4B RIN3 NEU3 ST6GALNAC4 ATL2 BICD1 MYOM2 SLC10A7 DNAI2 PDE10A EFCAB11 SLC35A5 NHSL1 ZDHHC5 AMFR MVB12B SNX29 PIWIL1 MAGEA9 ZNF212 UBE2E1 COX11 SRCIN1 CDON YAF2 C11orf58 CHN1 TAF1B KRABD5 ZNF804A TMEM222 VIPR2 TMEM86A NPPB FOXD4L1 C9orf72 ZNF780B MX2 PPP2R2A TMEM50A NT5DC1 SCN11A ESR1 GFOD1 MAGEA11 HS3ST1 RPLP1 PDLIM5 TG JMJD1C CCDC70 ZWINT LUZP1 DDAH1 MAX NABP1 PARVG HERPUD2 ZNF596 NEK6 KIF1B CDH18 FOXO1 LRRC18 E2F3 XDH STN1 NLRP3 CAPN13 FBXO21 ZNF140 RRBP1 TRIQK SLC23A2 XPO4 ORAI1 COLGALT2 ICA1 SLC1A3 IDO2 CDH2 GLO1 CTDP1 CACNA1H ADISSP TMEM123 NCEH1 BBS9 CXCL11 GLRX3 MPP7 DISP1 KATNIP MSR1 CTBP2 SESN1 RBP1 CLEC19A IL36G PID1 CRCP MKI67 EXO1 CLK4 KRT74 TP73 NKD1 FBXW8 MRGPRD RPL37A SELENON BFSP1 MAP3K9 ACVR2A ULK4 STXBP6 ZSWIM3 VSTM2L G3BP2 DRGX C17orf58 TSPAN9 DYRK1A MAGI3 DCDC1 ABTB3 ADGRV1 COL23A1 GUCY1A2 SMAD3 EXPH5 SPDYE10 RAPGEF6 PTCD1 GPR157 ZNF860 SEC23B LRMDA INTS9 CPA2 PARP15 ZNF362 NPSR1 NDRG1 TECPR1 DGKK TSN NR1I2 WWC1 MCRS1 CCDC88C PGM5 TRABD2B MBL2 TFAM BARHL2 MRPS10 LMOD3 SH3GLB1 NUDCD1 PDCL BMP10 SIK2 HTR1E BTBD3 TOP2B ELL2 SCML2 UBE4B ANKK1 UBL3 NXPH3 CTAGE8 ZFHX3 STEAP4 SNCAIP GALNT10 FBLN7 CHN2 SPATA16 AHCTF1 KLHDC4 COX18 ZNF385B ABHD12 CSTPP1 ADCY8 NMNAT2 MAP2K5 PCDH11X PPP1R12B GTF2IRD1 UMOD ZMYND11 CENPF CALD1 JPH2 RNF32 TTC34 FOXL1 FOXK1 TNRC18 TRANK1 C4orf50 DPYSL3 APOBEC4 KIT PDK4 ANKRD31 ALDH1B1 ST8SIA1 ZNF729 SARM1 GIN1 ZNF878 RFLNA PDE4D LRRC55 POFUT3 CLEC16A GPR21 LYPLAL1 PLA2G2E FTHL17 POGLUT3 FRMD6 KIAA1614 PLXDC2 B4GALT6 MAB21L3 TMEFF2 TMIGD3 CYP2R1 TRIM32 COLEC11 MPLKIP DCAF4L2 PARD3B ASCC3 GCC1 GINS3 COL6A2 PMP22 LEMD1 TRPM6 RAI14 ZBTB49 ZNF396 ALK ARHGAP18 ZNF432 COXFA4 KIF2B NINL ARHGAP25 AGL PRLR EPC2 GRAMD2A RAB32 MACIR CDHR3 ZNF85 MMP1 THSD4 NT5C1B-RDH14 ZNF709 MITF CNTNAP5 RRAGB BEST4 DLC1 HAPLN1 GCGR CPXM2 TRIM33 PAX7 PRF1 CCDC81 GYPA TLCD4-RWDD3 NACC1 TBXAS1 KANK4 DCLK2 ITGA9 APP FOXJ2 PGK2 ESPNL DDX59 ADGRF5 IGSF9B TXNL1 SCRG1 GPCPD1 FGF14 TEX15 CADPS FTO DNAH3 RGL1 STAU2 CD163L1 F2RL1 TRIM2 UTP18 ITSN2 PTGER2 AKR1E2 SGMS2 LDLRAD2 GOLIM4 XIRP1 TNFRSF21 ZNF253 PLCB4 NBPF20 NAALADL2 DOCK4 CLDN23 HTR1F KCNA1 BTBD1 ANK2 CACNA2D3 SPATA31A7 AHR ACOX3 ABHD10 CD38 CD36 SMARCA2 FAM20B PIP4K2A NIPSNAP3B SYT5 RBP2 METTL4 ANKRD9 FGGY TMEM72 ZNF260 CMAS VPS35L TBPL1 APOA1 MATN3 SHANK2 CFAP54 SNRNP48 LIFR PCSK2 CTTN ANTXR2 DEFA6 PCDH18 PABPC4L MAN1A1 ACP6 TNFSF8 TRIM36 PIEZO2 PSMC2 PLEKHG1 TNFRSF11B BEND5 PPP2R2D ESM1 FAM20A KL CNEP1R1 NPY4R NR0B1 FAM43B TMEM243 TMEM184C CDV3 TSPAN11 ECI2 CCBE1 NSG2 BCAS2 CAMTA1 HOMER1 RGS3 PPM1H SLC40A1 ETV5 DIPK2A NCAPG2 FAM9C EXOC6B PDC ALG1L2 MAP1LC3B2 INO80C MORN5 CDCA7L TRAPPC9 AFF2 KCNA6 PRKAR1A TACC3 C1orf87 NEDD4L CAMKMT WWP2 NPY4R2 ARHGAP20 LINGO2 CAMK2D GREM2 HTR3B ANO5 AFG3L2 USP25 FANCM STK32B LRP1B IFFO2 LBH SLC25A33 OMA1 ACACB NPY1R CD9 RASA3 AASDH PCM1 PPP1R3C IL1RAP FRMD4B RNF144A PLA2G4A GPR101 SLC2A13 LMNTD1 FGF1 LIMK1 OPRD1 APCDD1L PKN2 GADL1 PLPP3 DPP10 GPR37 GALNT18 HMHB1 CD180 RMND5A BCL10 DST MACROH2A1 SLC6A12 PREP LRRC8B PARD3 SMAP1 PRR18 DHRS3 SPDL1 SVEP1 FBXL5 TENT4B LAX1 NR2E3 ANHX ZNF133 ZNF570 PPARGC1B RGS12 KRT78 ETS1 CLEC18B QRFPR TCF7L1 PLXNA2 ERMP1 PRRT1B HTRA3 FASLG SDR16C5 SCNN1B IDS PLSCR5 MOSPD2 COPS8 C1QTNF7 HTR2A PTBP3 ABCC1 CYRIA CLUH GJA3 STIL PLIN2 HECA NDFIP1 PRKX GPLD1 EGLN3 RAD52 GIPC2 GPATCH2 MBNL3 DEPDC7 RAD51AP2 SBF2 TRMT11 QTMAN ALPL CST7 INHA COL7A1 SMIM2 MAPK8IP2 PDE4B KIFAP3 CSF2 HABP2 GSTA3 TGFA CTRC WNT5A DPPA5 UBASH3B BCL11B TSHZ1 MAGEF1 PPFIBP2 FLRT2 FRZB PROKR2 FAM237A DIO2 DAOA ABR PLD1 MLXIPL ATP5MG OTUD3 RGS10 SLC35B3 KCND3 FAM177B C8A TRPV4 STK32C TTC14 ARRDC3 SHOX2 KDM4A SH3PXD2B RUNX1 PDHA2 FGF13 NMNAT3 HDDC2 ZCCHC9 PDPN LHFPL2 COL21A1 TMEM45B INHBA MAN2A1 FOXD4L6 KIZ RBBP4 HHIP BTBD16 LRRC9 OXGR1 USP33 UMPS RBL2 FMNL2 SOX2 VPS41 TAS2R1 ZNF44 PLEKHA5 ST3GAL6 ZNF274 FLRT3 TMC7 ZFX CEP76 GPR26 FGFR2 WIPF1 NFE2L3 PSMG4 ACTRT2 RAB3B TSPAN5 KLF9 JADE2 IL20RB COX20 ST8SIA2 STON2 C10orf88 EML6 HCCS AMIGO2 MAN1A2 LIN28A INSYN2A RETREG1 FEZF2 NTN1 SLAMF8 CWC15 LRFN2 DCC NECAB1 RAB9B SYNPR USH2A SPMIP3 PTPN1 STMN1 HINT1 TASP1 ZNF442 CAMK1G DIAPH2 SEPTIN11 CBLB PLB1 PLCE1 COMP AQR KIF5B CUEDC1 HEPHL1 HRH1 ID2 UGT2B10 PCBP3 METAP2 SLF1 PRDM1 BARX2 PDSS2 GJA8 SEM1 KCNC1 IGSF6 ELOVL6 TMEM191C FGF2 FAM107B ST6GALNAC5 HSBP1 TIPARP IQCE VIM ITGA2 PFKP FGD4 DMRT2 KDM4E IFRD1 SERPINA9 CBY2 OXR1 SLC2A9 SHC3 CCDC34 COLEC12 SERAC1 SULF1 NPAS2 B4GALNT3 TDRP POP1 GLUD1 ADGRL4 PHF19 C14orf180 SRPK2 CARTPT DYNLRB2 CAPZB ARL15 ENTPD7 E2F7 ADGRL2 ASIC2 TEKT3 FHAD1 FAH ZNF485 BCAR1 TEX13A BHMT ANK1 MOB1B ITGB1BP1 SYNPO FGD3 MYO3B ACYP2 EMC10 CHST5 PDE7B PLAAT5 KRT75 NAV2 XYLB FADD KRT23 KDM4C SLC39A12 EVI2B OTOL1 PHTF2 CYTL1 CHL1 FRK PSMA1 SOX30 TBC1D23 GRIP2 C9orf152 KCNN3 GRIK2 TMTC3 ATP6V1H BCHE SMC3 CSTA RARB IGF1 CBLN1 SMIM26 PACS2 SHTN1 NIPAL1 ANKRD60 FAT4 MAB21L2 FOXN3 IGF1R TENM4 ZNF470 SLC6A13 AFAP1L2 EBF1 RPS6KA2 PRAMEF14 TBX15 SRGAP1 ZFR ATP9B NCK2 GAS7 UMAD1 SAMD15 TP63 KCNV2 LRATD2 IL24 FOXA1 FAM216B VPS13B GCK RCE1 LPCAT3 SPCS3 NTM TTLL7 FAN1 BMP6 CHM ANO4 SERPINE1 LRRC8D DOK4 GZMB ADRB2 MC3R SMOC2 KCNMA1 VTI1B PLPP4 ARHGEF16 TTC33 GPRIN3 TMEM106B SP3 DDX55 ITIH3 HES2 RPRM LIMK2 RHOB MND1 CDH8 PGRMC2 ATE1 PSAT1 SHISAL2A EPYC HNRNPM GALNT17 STPG4 SPIN2A CUZD1 APBA2 PBX1 ATP6V0D2 CSRP3 AGPAT4 APOOL DNAI3 CDCA7 CIROZ CHD6 MACROD2 IGFBP3 TUT7 PRKD1 ARID1B PRKCZ AFG1L AMELX VOPP1 PRAMEF20 CAPN8 OR1I1 CXCL6 ZMYM2 ENPP2 SC5D SRRM3 MLLT10 BCL7A MYH2 MMP24-AS1-EDEM2 RBL1 NRG3 FAM219A VASH1 ANO3 RIMBP2 TRIM60 TPO ARL17B RAB37 SLC20A2 MAPK1IP1L KCNIP1 RPP38 MTA3 PTCD3 TENT5A USP24 LTBP2 TWF1 TAFA1 ENDOD1 ZNF66 AKR1C4 SERBP1 ZC3H11B YWHAE PTPRC TMEM260 RXFP4 SUCLG2 ACKR3 RTN3 DDX19A MGAM AKAP13 LIG4 NPHP4 CEP164 SHLD1 TMEM114 AQP4 SPATA13 CEBPG GOPC DFFB SLC38A1 CCSER2 ARK2N TENT5B FOSL2 LYZL2 FN1 ZNF641 SORBS1 PRDM14 FKBP4 PKD1L1 ACSL3 NRP2 PGBD4 KCNJ6 C8orf33 SPANXN4 NPIPB3 UGT8 HBP1 CACNG6 NUDT12 HNF4G CASK ZNF461 PTPRG LHCGR DOCK5 CLIC6 ZNF699 USP31 MTHFD1L DMRT1 NCOR2 ZMPSTE24 ANXA5 C9orf85 ISM1 UBE2E2 RPL38 ZNF345 IDI1 KIAA0040 CD47 BTAF1 HTR4 MAF LUC7L MINAR2 ZNF91 ZNF462 RPS6KA5 PYDC2 TMPRSS7 SH2D2A NNMT NEB CFC1B PTGER4 RP1 DGKZ RABGAP1L DUSP6 MAT2B PCDH15 NT5C2 WDR11 ABITRAM NTF3 NCMAP PTPRM ANXA4 CD34 PPP1R3G XKR4 JAML CDC50A PPP1R2C CEP128 DHX36 MGST2 HAS2 TRAM2 OPRM1 NPFFR2 FBXL4 PHTF1 C8orf89 NTRK2 SATB1 ZNF214 RPSA2 NSMF CTNNB1 PTCHD4 GLCCI1 FRAS1 DESI2 COL22A1 PALLD ADORA2B PRSS3 BCAS4 KIAA1210 TMEM120A TAGLN2 GPR12 KCNQ1 ZNRF3 SYK GLB1L2 THEM4 DAAM1 FUCA1 KMO ADRB1 WDR27 MTHFD2L CYB5R2 PCDH10 MAPK8 IL33 PLCXD2 FAM174B CHD1L ZNF101 GLYR1 GNG5 IL17F S1PR3 RNF214 CDH9 GNA12 IFNK NXNL2 EIF2S1 MOB3C MKKS GNAS HPGDS CEP135 GPR173 PMAIP1 ROCK2 DTD1 PTPRE HMGN3 SV2B KIAA1217 GABRG2 GLRA3 REEP1 SCARB1 CACNB2 CLEC3A ARB2A MAD2L1 MT1HL1 EXOC1 PLPPR1 SNRPE DRD2 ASAH2B CCDC3 MARVELD2 SPATA31D1 SLC39A8 LRRN3 BRINP3 MTERF1 ZBED8 AXIN1 TCIM SLC9A2 LARGE1 DACH2 PDE5A ADAMTS15 INPP5A MYLIP ZNF7 RRAD RPS6KA3 KLHDC7A ARHGAP42 IFT88 GEM RAB40A AAMDC FBXO25 ZNF703 PPARGC1A XRRA1 GLIS3 ANKRD30BL LRRC38 CSMD2 LEPR PLD5 TMCO4 NMRK1 LOXHD1 WBP1L ASAP1 FGF18 IL12RB2 RFX8 CTAGE1 RPIA TCF12 TMPRSS5 ZSCAN5A ZNF83 DNAH5 ATP1A1 OSBP2 PAGE1 SPTSSA B3GNT7 ZNF862 ZHX2 MGARP CRNN WNT16 KCNK10 LYZL1 C1QL3 KCNN2 LSMEM1 CRBN TUBGCP5 BCL2L14 LLGL1 NRXN3 TPBG TM2D1 OR11H1 LOXL4 DCD ELAVL4 AGTPBP1 DOCK8 IAH1 HTR1B CWC22 PFDN4 LFNG RIPOR1 VSIG10L2 ZFP30 MAST2 MYH8 SLC16A7 CSNK2A2IP GPR119 PDZRN3 RAB28 SMAD7 SRGAP2B C5orf24 SCN10A HS6ST2 SPATS1 BACH1 SYNE1 MATCAP2 CCDC192 SHCBP1 JAK1 RNF182 GUCY1A1 CYP20A1 CNOT6 DMXL1 NRN1 NHEJ1 TRIL RAD23B SLC29A4 SLX4IP PTHLH TMEM63A DCTD UBAC2 COL27A1 ROR1 NAMPT NTN4 CA1 DRD1 ZNF254 FAM90A26 ADCY7 PANX1 PDE1C EXT1 POMZP3 TFDP2 ZNF268 GLP2R FNBP1 RAB12 NPIPB13 BCDIN3D MDGA1 BUD13 CLSTN2 ACER3 SLC37A1 PRAP1 ADAM12 SLC5A1 PRPF18 GFPT1 TTLL2 SDHAF4 KNOP1 SLC6A2 C1orf52 PSMD7 PHLDB2 DMAC1 PAWR CAST TTC6 CPN1 ARL5B B3GNT5 EDEM3 BANF2 CTCFL TUBA3E EDAR CHST6 NKX1-1 ST3GAL4 ZNF614 NDUFAF5 ZNF717 ENTPD3 ZNF493 STAB2 PTX3 C1orf105 PRR9 RPA3 ALKBH3 POLR1E DISP3 ZBTB38 SIM1 DNAJB6 PGM1 EIF3E VASN LAMA1 C16orf46 TMCC1 KLF5 BICD2 CACUL1 ATG14 MAP9 DGKI ABCC4 TMEM220 MTUS1 RNF217 SGPP1 ARHGAP6 SHISA2 PRCD SLC6A18 OR8G5 PHACTR1 AKR7L SMAD2 IRX5 FAM13C LYSMD3 ARL6IP6 STC1 LRRC37B KICS2 SNTG1 SETD3 ST6GALNAC3 SULT1C4 HTR3A CEP57 MLH1 ARK2C PPP1R12C SLC25A52 ZNF496 UTS2B RSPO4 BRWD3 PPP1R17 P2RY4 DTX1 MAP3K4 PTN CD101 STK3 CYP2E1 MEI4 USP13 CDRT4 MRPL36 KLF4 NGF UXS1 NR2F2 KSR2 MSRA FAT1 PXDN CCDC112 CYP2W1 RILPL1 TAC4 PDZD9 PGBD5 POLR2M EHBP1 ATXN7L1 CHST2 ZSWIM2 DDX10 TARS1 DPP9 SLC39A14 ZNF404 NPTX2 MCM3AP FILIP1L ACAD10 NENF SUGCT ASAH1 KRAS NR0B2 FER PLPPR4 LPP PRR5L EPS8L3 LTBP1 IL17A ERC2 ZNF532 RFK EN1 RASGEF1B THBS1 GALNT1 MOSPD1 PAPPA UBE2U KCNS3 MAP7D3 PPP4R2 GZMH CDIN1 CASP6 LHPP IQCM NUBPL KDM2B PAPSS1 TENM3 MAP2K2 GPR68 NFIA ZNF239 CYP4X1 INSIG1 DNAJC1 ADGRF1 ABLIM1 VAT1L BCAT1 FOXN1 POLR1D CAMK1D LYPD6B ARL5A KLHL5 ALCAM OSBPL3 KRT8 ZNF431 CLDN25 PI4K2A LRRC31 EPHA4 GTF2A1L IPMK QTRT2 GPR161 TLR5 LPIN1 STMN4 LZTS1 KPNA7 DDX18 MRPL32 PRPF40A STX18 PREX1 BIRC3 MYLK EBF2 KCTD4 OTX2 ENOPH1 WDR70 IQGAP2 ZNF648 PCSK6 RBFOX1 DMRTA2 TRIM9 GNG4 LMBRD1 NCKAP5 MMS22L AMZ1 EFNA5 C5orf58 PLCH2 ZCCHC7 CABCOCO1 TEX14 HS6ST1 CYB5A FYB2 SALL3 NKX2-4 RND3 TSPAN2 CXCL13 MC4R WDR41 FAF2 TNFSF18 SLC6A6 ONECUT2 NUP54 NPC1L1 FRMPD4 UPP2 KANK1 FGF21 GALNT14 MOGAT2 PPP2R1B KIF6 IL15 PTCHD1 SNX19 SMCO4 C3orf49 POU2F3 COQ8A NBAS LRBA HSD17B4 RSPO1 GRID1 ITGBL1 CREG2 RAP1GAP2 G2E3 SLC30A8 SNX7 ABAT PRR16 ZNF519 TARS2 RALBP1 SYNPO2 INHBB UTS2R UBE3D C6orf118 SAP18 TRPC7 CDK6 ECM2 THSD7A ZNF529 MEGF6 DKK1 ABCC11 KCNK2 DAB1 IFT38 PLCG2 CUBN UNC79 MIMS1 SOWAHB TNIK P3H2 HPCAL1 AVPR1A NT5DC4 SDC1 DUSP10 PDHA1 MTCL1 ZNF716 SGK1 SUPT20HL2 FAM184A ZFPM2 HARBI1 PLS3 RARA P2RY14 KLF15 SLC34A2 GRAMD1B NOS3 TSEN2 CC2D1B SLITRK6 ZNF8 DAPK2 KIDINS220 METTL9 SMC6 ZNF365 PELI2 FBXW11 TLE5 MAP3K7 SERP1 ACSF2 TET2 MYOM3 TRPV1 TEX19 CLIC5 FRMD3 TGFB3 TMEM182 CXCR2 PIK3R1 BCL6 ZNF92 TMEM132E PMCH LMNB1 SLC38A11 ZNF695 SLC14A1 PIK3CB MTBP MOB1A GIT2 MYO5A FOXN2 SDHD EPHA6 CSGALNACT2 POLN RPL27 GPR15 C11orf91 ZNF793 PPP2R3A VPS54 COLEC10 TRPC6 STEEP1 ZNF608 BMPER FAR2 TMX3 HCN2 PWWP3B SREBF1 KLHL29 SCYL3 BUB3 WDCP EPGN AMN VPS13D XRN1 ANKRD46 LRRC3B MINDY4 LIN9 CDC14C INO80D CR2 SLC22A23 ARHGAP24 HS3ST3A1 RPAP3 CBR4 ICOS TMEM87B SLC35F3 SLC44A1 HHAT SIK3 CRYBB3 TMED5 DEPDC5 GARIN6 CLDN18 TNFRSF8 TRIO SPATS2L CHRNA9 LDB2 KIF4B FGF9 SIPA1L2 ZNF680 NCOA2 SIGLEC15 COL5A1 DNAH11 ZNF391 FZD1 EPDR1 MUC1 MGAT4A ZNF582 LPAR6 TNIP3 MANEA SPATA19 DYDC2 MTTP NXPE2 ABHD2 TMTC2 SUV39H1 CHRM5 ALKBH8 SLITRK1 ZNF423 KIAA1549 DCAF10 NCALD ZDHHC11B TIPRL ASH2L GRAMD2B DCPS ZNF704 FBXO7 MDM4 ZFAND6 CALM2 VLDLR ANKS1B RIN2 PIGT DOCK1 COBL SORL1 MYO5C KAT2B SOCS2 TPK1 SYTL2 ATXN1 POLE4 P2RY2 EEF2K CCDC158 CRACR2A CMTM3 CLMP EPHA3 AXL CSMD1 C1GALT1C1 GJB7 NDE1 BEND7 LDLRAD4 TCP11L2 ACOT1 CRTAM OPCML INPP5F C7orf33 ANK3 DMRTB1 THRB CHMP2B GDPD4 MFAP3 NR3C2 NCAM2 FBXO32 TNS1 TFDP3 SCAF11 LYNX1 MTMR6 ZNF23 SLC24A2 PPP2R2C LPAR1 CTNNBIP1 DNAH10 RNF10 IRAG1 CNBP PRUNE2 SLC39A10 HOPX A4GALT CDC14A MSTO1 HMGCR ABRA C1orf21 NCK1 SORBS2 NOL10 RB1CC1 TOX CUX1 BCKDHB BHLHE41 NRP1 ZNF331 NT5E PTGS2 TMEM252 EPC1 FAM178B COL18A1 STK17A CD164 MZB1 RELL1 RAG2 CAMK2N1 MAP2K4 FBN1 MED30 PTTG2 DNAJC13 EYA1 SS18 MYO1D ACOT7 LDB3 RTN4 TEX10 FHIT ZNF43 ST7L TRIP12 SULF2 PRMT7 ATP6V1D MYO9B BANK1 BDH2 PISD ST6GAL2 SLC25A18 TSPAN8 MAP3K20 FHL2 SIRPA TRPA1 LRRC4C ZNF366 PAFAH1B2 AK9 RUNX2 HACE1 GAPDH ACTRT1 EIF4G3 GMPR MICALL2 SEC16B VWA3B GIMAP8 PRDM2 GLB1 PLK1 HMCN1 SNAI1 CCDC71L OR5K1 SGK3 TBX3 MPZL3 PLK2 CMIP IPO11 FAM9B MRPS28 UQCC5 PHF20L1 NPVF SPRY1 CCDC7 EIF5B CENATAC ARHGEF3 DNAH14 PCGF3 NOTCH2 CD2AP TECTA ZNF267 COL10A1 ZNF726 ADCY5 SPRED1 SPRED2 TNPO3 C11orf87 EDN2 MMP16 LYST GPC4 SYTL5 MMGT1 ZBTB17 GSDME IL1A VPS8 GML ARFGAP2 MICAL3 KIF16B USP48 ATXN7 CCNI SLC8A3 CERS6 SLC36A3 TTC12 RPS29 TFAP2C ITIH5 PRICKLE1 MS4A15 SGIP1 SPAG17 OAT RSRP1 CTSO QSOX1 TIFA HEMK2 CDO1 TVP23A STK39 ITGB3BP SFRP2 SHB SLCO1B1 ACTL7B PPM1L B4GALT4 ODAPH SLC16A14 ELMO1 UAP1 SRSF4 PMFBP1 DNAJC3 CDKAL1 NRG1 WWOX ODAD2 LAMC1 ERAP1 DUSP12 SNX30 LRRK1 CCDC190 POU3F2 LRATD1 CDYL NUAK1 KAZN SCIN KALRN FGL2 CXorf51B LRRC19 LIMCH1 SCN1A ADAP1 C11orf24 SLC16A2 GCNT1 FOXO3 LGSN FRMD4A PLXNC1 OR11H12 FAM221A PCK1 MEF2C HEG1 AJAP1 CPO MTSS1 LUZP2 SIX1 FDFT1 ANXA1 PDZD2 CTTNBP2NL ZNF287
